Paper: PMC6769450
Gene lists read by software from the paper's tables and supplementary files (Rummagene). Names were converted to human gene symbols, whatever the organism studied; row order is not kept.

Column: cells-08-01058.nxml--Unnamed_0
Caption: We noted a reduction or trend for several markers, with significant differences listed in **Table 2**  Summary of comparisons of extracellular vesicle (EV) array markers between Multiple Sclerosis (MS) patients and controlsCD171TLR3Annexin VCD83CD3CD45RALAMP-1a-SYNCD45ROCD25CHRM4CD197ADBB2TSG101TGFb1CD206AlixHLA ABCCD8aCD56Fas LTNF RIITRAILCD19CD45CD14LAMP2CD106TNF RIHsp90CD4ICAM-1CD28Apo EFlotillin-1APPHsp70General EV surface markersCD81CD9CD63
Genes (23): APP, CCR7, CD14, CD19, CD28, CD4, CD63, CD81, CD83, CD9, CHRM4, HSP90AA1, ICAM1, L1CAM, LAMP1, LAMP2, MRC1, NCAM1, PTPRC, TLR3, TNFSF10, TSG101, VCAM1
